Paper: PMC10318030
Gene lists read by software from the paper's tables and supplementary files (Rummagene). Names were converted to human gene symbols, whatever the organism studied; row order is not kept.

Column: 41598_2023_37764_MOESM11_ESM.xlsx-Fig3_significant-SYMBOL
Caption: we furthermore made use of the actionable gene-variant and associated drug databases of CiViC (0**1**)  Supplementary Information 11
Genes (20): PRKN PTEN PTPRD PIK3CA CDK6 DNMT1 CCSER1 NEGR1 MACROD2 CCNE1 SETD2 AKAP9 GPHN BAP1 LRP1B TP53 PBRM1 VHL CDKN2A NF2

Column: 41598_2023_37764_MOESM11_ESM.xlsx-Fig3_selectedgenes-SYMBOL
Caption: we furthermore made use of the actionable gene-variant and associated drug databases of CiViC (0**1**)  Supplementary Information 11
Genes (29): KMT2A KMT2D CHEK2 ATM MITF ARID2 TERT MET CYP21A2 FLCN KDM5C CUL3 MTOR MED13 LRTM3 CNOT1 RADIL SDHA KMT2B COL9A3 KEAP1 KMT2C PLEC TRIO ARID1A CUBN TSC1 USP32 FH

Column: 41598_2023_37764_MOESM11_ESM.xlsx-Fig4_iClusion-Gene
Caption: we furthermore made use of the actionable gene-variant and associated drug databases of CiViC (0**1**)  Supplementary Information 11
Genes (59): SMO PIK3CB VHL PALB2 ARAF TP53 MSH2 MET STAG2 ERCC2 BRCA1 SF3B1 CDK6 TSC2 GNAQ NF2 SERPINB3 SETD2 PIK3R1 ARID1A INPP4B ATR FAT1 TLK2 BRCA2 KMT2A AKT2 MTOR PBRM1 TSC1 NF1 ALK SMARCB1 BAP1 CHEK1 FGFR3 PTEN FLCN ATM CDKN2B CDKN2C MLH1 MTAP CHEK2 MSH3 SMARCA4 NOTCH1 ESR1 EGFR KIT APC CDKN2A POLE PIK3CA PMS2 PTPRD FANCC FGFR4 KDR

Column: 41598_2023_37764_MOESM11_ESM.xlsx-Fig5_filtered_results-gene_name
Caption: we furthermore made use of the actionable gene-variant and associated drug databases of CiViC (0**1**)  Supplementary Information 11
Genes (1529): OSMR APP CC2D2A CRLS1 HCLS1 STON1 AHCY LRRK1 EBF2 ARSD TBC1D10C COL5A2 ALDOC HLA-F CA9 NDNF ZNF629 EPSTI1 TTC21B AQP3 JUP UACA PCDH20 ANO1 PEMT PROCR CARMIL1 SCO1 TLR6 COLGALT1 CTHRC1 LZTS1 PFKFB4 GAD1 MUC4 HSPA12B CREB5 PTRH1 PSMB6 RADX HVCN1 TPM4 PTGR2 HS3ST3A1 LXN ACTN1 CACNA2D4 ABCC4 BIN1 TALDO1 COL4A1 MEFV SLC1A4 ICA1 PCCB RYR2 APOL3 GJA4 TACSTD2 IKZF3 ANKRD36 GPSM3 MET ECI1 IL12RB1 LYPLA2 ANKAR B3GNT5 GRAMD1B GSTP1 CDC25B PERP EBF4 PRDX1 CD4 CUX1 USP9Y STK17B DISC1 VGLL3 TMEM129 OXCT1 ATP9A POR BCL6B ARHGEF15 KCNN3 FOXP4 PCED1B ST6GALNAC2 TIE1 TAMALIN PRICKLE1 GIMAP5 CSDC2 MNMIP1 ROBO4 STX11 MFNG ZNF66 TMEM204 MGST3 HSD17B12 AP1S1 BICC1 SQLE MYO6 GPR4 SPRY1 PPP1R16B PWWP2A MDH2 ZNF250 C1QC TMEM45A CD36 SPRY3 SOX18 ARHGAP15 IRF4 CD96 CRYAB MN1 SH2D3C NEK8 ARL2 KCTD15 CYTH4 CHCHD3 SCN3A DIPK2A CD37 NID1 LRIG3 CTSC CALHM5 ACY1 HPSE GDE1 INHBE CLMB PLAT TBXAS1 SIGLEC10 CYRIA VAV1 EBF1 SLCO2B1 IL10RA TRAP1 CSMD2 ELMO1 SH2D2A PTPRD PARM1 TKT TTC13 COQ7 LMO2 IFT22 STARD5 IL15RA OLFML2B CLDN7 CCDC198 MMRN2 JHY ATP6V0E2 GCAT DCAF7 RTL6 ENTPD2 TMOD2 AIF1L GRIA4 UNC5B MTBP MIEF2 ABCA10 TNK2 CDYL2 IGFBP5 BBS12 KCNAB1 EYA1 GADD45B APOB ACSL5 RASD2 GREM1 ACSS2 CD300A ITGA8 JMJD8 PRR5 PCDH1 ADGRL4 C2 SLC2A1 CNTN6 ARHGAP11B KIF1C IL20RB GOLGA8Q ACO1 SCUBE3 NOL3 LURAP1L SP140L NF2 RDH10 LAIR1 B4GALNT1 ANTXR2 MMP16 UQCRFS1 SNX20 CGNL1 SCNN1B NDRG1 GJB2 DOCK9 HADH SESTD1 TESC SH3YL1 PRKAG2 CDKN2B CFAP157 EPO CORO1A OLFML3 NOS3 PIEZO1 ATP2A3 HS3ST3B1 TNFSF13B FHL3 ELAPOR2 BIN2 ARID3A SEPTIN1 TMEM139 TMEM256 RINL CLEC18B DNAAF1 RASL12 CLUH EPHA3 SYNPO SMC4 MAP3K1 SPTBN5 KLF7 TBC1D8B ORAI3 EMP2 HHIPL1 STAB1 RANGRF UAP1 CLEC2D IRAG1 P2RY1 SERPINA3 AIFM1 HUNK ROR2 IL6 PRF1 GIMAP8 RAP1GAP2 EVI2A SCARA3 KDR F3 MYO7A PLEKHG1 PLEKHG4B CCSAP USP43 DAPK2 INHBB PELI1 COL15A1 ITGA4 NRIP2 ALG1 KCNA3 PKDCC GAB3 IGLON5 LMTK3 CACNA1H LYL1 PRDX2 MAP10 ARAP3 SLC44A4 FOLH1 P3H2 KMO ARHGAP4 DYSF DPYSL3 GRAP ZNF90 OR2A4 FRMD4A SOX4 CLBA1 MT1X ICAM3 CCDC141 LCP2 APLNR CASK CD34 KCNK3 GDA METTL9 RAB27A DCHS1 TUBA3D UTY SLC2A3 COL23A1 FAM43A IKZF1 TIAM1 PLPP5 ROS1 SPACA9 FAM229B PDGFRB ADM ATP6V0C PDIA5 APEH NOVA2 SLC16A1 CCL5 ZNF418 H1-0 EGFL7 PEAR1 MAPKAPK3 CD33 TBC1D2B ATP5F1A SLC25A39 MRPS33 JCHAIN LRP1 NDUFS8 PDE4B DDR1 S100A6 NAPRT GALNT2 GPR155 GULP1 RASGEF1B GRB7 AMZ1 RBP5 ADAMTS1 TSPAN1 MCTP2 PRKG1 TLR1 BST2 TBX2 TSC22D3 AK7 ANGPT1 PRR29 LDLRAD4 CYSLTR2 HAPLN3 ITPR1 MNDA HDAC11 WAS C3orf70 HSPG2 FCRL5 CBR1 OCIAD2 ZNF287 INSR VEGFA CYB5R2 FLT4 ASPRV1 ZFHX2 PDE10A STAC2 PKP1 SEMA6B CD27 TP53I11 CHST1 DCDC2 SPARC ZNF600 SULT1C4 NRROS AFAP1L2 RAMP2 TAF6 FKBP5 TPMT MYEOV FAM171A1 RHOF APCDD1 MS4A7 CLEC14A PPARG LPAR6 NIPSNAP2 DIRAS2 ENKD1 ID4 GALNT12 GSTZ1 ERG GABRD VSTM2A CD5 PTPRM CFAP119 UNC5C LY75 PPT2 RCN3 TIMM22 ARHGAP30 NOTCH4 APOBEC3G OSCP1 COPG2 CARD11 TGFB1I1 ACOT1 CCDC88B PITPNA SH3PXD2A GABRE DGKD TJP2 POU2F2 LTBP2 SAMSN1 PIGR MYO5B ADAMDEC1 DNAL1 H4C5 CAV1 RUNX2 LYRM9 EGFR ARID5A SCARF1 CLDN4 PLLP NHS TCIRG1 PLN IL2RG QSOX1 RGS16 PIK3R5 DOCK5 SPINK13 LRRC32 PODXL PSAT1 SLFN11 PAPLN TMEM255B CSGALNACT2 CAPN13 UBB CCDC152 GALNT16 DEF6 KITLG EVI2B AFAP1L1 PIPOX HEG1 TTYH2 G6PC3 TK2 GALNT15 CYREN PXN FAM78B KRABD3 TNFAIP3 OGDHL NKG7 PLCD3 EFCAB13 UQCRC2 AEBP1 AKAP8 CD38 SAP30 VSIR ARHGEF1 TMC4 SYNE3 JAK3 ADAM28 RGCC TNFRSF11A YWHAE PUDP UPK1B F2 SUSD2 MTCL1 MCC CDK18 PNMA8A LIMS2 MX2 SSH2 AMACR HYDIN MOK KCTD1 MGP MYH10 SERPINB9 HOPX CHL1 CD3E ATRNL1 MCAM DAAM2 C6orf136 COL13A1 PDHA1 DYNC2LI1 SLC9A9 RASGRP3 ATP6V1F NTM CSF1R IFITM1 LCMT1 CYYR1 TSPAN9 C1QBP NR5A2 GLIPR1 MYO1F CADM4 FOXC1 ZNF814 ANO2 PCDH12 SASH3 ARHGAP45 COXFA4L2 GJA5 PDE8B STING1 CD2 F13A1 RCSD1 VNN2 VWCE SELENOM CCND1 PLEKHO1 KIAA0040 XAF1 APBB2 ZNF831 ST14 UBAP1L CLDN3 NPTX2 FCN3 CYB5D2 NUCB2 S1PR3 EFNB3 MTHFD2 C1QL1 GNG2 GOLGA8O TMEM252 TLR2 LDB2 CDH23 SEMA3F ADAP2 ADGRA2 ACSM3 PGBD1 FRZB KIF9 TSPYL2 CLDN11 ATP8A1 NRARP PRSS53 EMB SIGLEC14 CCDC7 AGFG2 TEK AKAP19 VAT1 ANXA3 CLEC2B NEU1 SCIN STAMBPL1 MEF2C GLOD4 ESM1 SEMA4C JAK2 KHDC4 PLEKHH2 ITGB8 PRELID2 STC2 LPCAT1 CDC42BPG LAMB1 NUAK1 ATF3 CD8A DMAC1 ZNF395 PDE4C PCDH18 CDH5 CDHR2 NRGN PGAP6 HOXD3 GBP1 ITM2B PKD2 FCGR3A SDHAF3 MRC1 HPCAL1 HSPA6 FAM13A KIF26A SEMA5B EXOC3L1 EVC ADGRL1 CDC42EP4 TFRC SLC2A13 RASSF5 ODC1 FAP CARD8 ZFY AOC3 CSF2RB GNAI1 FN1 RGS1 POSTN TAP2 GPHN SLIT3 TIPE1 LCN2 MEIS2 CCM2L CHST2 MCU SOX5 TM7SF2 KLRK1 ASTN2 STK10 CD53 RNF167 ZNF532 EIF1AY PPP1R3C CACNA1E RAPGEF4 IFT140 INMT CES3 SCARB1 CD6 RAMP3 HIGD1A TRPM2 SCNN1G ITGA11 GRK5 DNALI1 NRP2 CREB3L3 RHBDD2 JMJD7 PPFIA4 PCDH17 ACOT2 FOXC2 CCL4 TMEM102 MXD1 PARVG ARHGEF35 DOK5 PLXDC1 EPHA6 SBK1 FERMT3 PDK4 LRRC61 GATB MARCHF9 PLPP2 SDSL PNPO SLA NFASC MORN4 PRSS23 ARHGAP25 MYH11 MARVELD2 NCF4 STC1 LRRN4 CALCRL ACKR3 PAG1 SLC4A5 CD99 SLC5A12 GALNT9 ENG ITPKA CCR2 ARHGDIB MS4A14 TGFB1 FLT1 OVCA2 CLIC2 PLSCR4 DACT3 FYB1 JAML EDNRA BASP1 SLC22A23 NALCN SLC39A8 GEN1 PROM2 INTS6L STEAP3 NCAM1 NCKAP1L SLC26A9 TRIM24 LGALS9 AREL1 PDP2 CCDC69 LACTB2 UGT1A8 PLEKHA4 MON2 TEX15 ICAM1 TIMP3 TNFSF13 COX18 SPATS2L NLRC5 GRIK3 EXOC3L2 PHKA2 EMCN AKR1C1 APOBEC3D CYTIP LMOD1 PAX8 ZNF331 CAMK4 CDH13 SMTN FCGR2A DLGAP1 ATP5PF PAQR7 IL16 GIMAP4 JDP2 BMERB1 ANXA1 SLC25A5 F2R ITGA10 DLEC1 PLEKHB1 SHROOM1 PLS1 NR3C1 MBOAT1 MTCP1 PPIF B3GNT4 EDN1 FMNL3 ARHGAP9 TMEM245 FAHD1 LRRK2 CP ADAMTS6 GOLGA8R IFI44 NR2F1 KCNQ1 AGAP2 FGL2 LRATD2 RUBCNL BCL11B DEPP1 SUCLG1 LINGO1 COL11A2 RGS5 TNFRSF1B C1QB GNLY PDZD2 SIK1 ITK ESPL1 PREX2 JAM3 IQCJ-SCHIP1 CXADR PARP15 PTN GFOD1 COL6A3 GPR176 KCNJ15 ANXA11 PSTPIP1 MAL CSF3R LOXL2 SURF1 DUSP4 COL5A3 EPB41L1 SEMA7A ZAP70 CYP7B1 RYR3 DLL1 ZNF101 ITGA9 C1QTNF6 ZNRF3 ROBO1 IL1R2 SLFN12L MMRN1 JUNB TOX2 VWF AP4B1 TAOK3 TPRG1 RALGPS1 SLC8A1 KDM5D MERTK RTN1 TNS1 SCRN1 FCGR3B TNIK HS3ST1 LMTK2 DDR2 GBP4 PDK1 MRM3 SEPTIN6 PIK3CG DNHD1 MIPEP TCAF2 TRPV2 P4HA3 GSS HEY1 WDFY2 UQCC5 CTDSPL TMEM51 HRH2 CCDC51 MRPS18B HIVEP3 PREX1 PHYHIPL SHC1 GSKIP PDF CARD14 ZHX3 KLHL6 SYCP2 SP140 ARHGEF17 CTSA VPS25 FABP7 TMC8 PNPLA4 AKNA C11orf96 METRN SEC24D SLC2A14 LHFPL6 TMEM8B CCDC102B MED11 AVIL SLC35F5 NAPEPLD HIF1A TM7SF3 OTULINL MSI2 SH2B3 HECW2 JAG2 SATB2 IGFBP6 COL4A2 FGD3 FUT8 HEPH JCAD C1orf162 TMTC1 INHBA B4GALT5 CYP2J2 PARS2 GSTK1 FLI1 ADCY7 LRRC8C CD302 AKR7A3 PGD IL2RB ZNF467 PALD1 IGF2BP3 GPRC5C IRF1 HBEGF DOCK10 HAPLN1 SOX7 SLC43A3 STK39 LAT2 IL1RAP MITF MOSPD3 PMEPA1 PI15 LEF1 CHRNB2 TICAM2 MSRB1 DCBLD1 LOXL3 POU2AF1 USHBP1 ITGA3 HOXD4 MCHR1 LAMC3 ANGPT2 TXN TRAF3IP3 PNCK TGFBI PLXNA2 MAP7D2 COXFA4 SHROOM3 HIBADH ADSS1 PLB1 RMDN2 PAPPA FRMD6 GNA14 ENPP3 UBD RASSF2 HAGHL BIRC3 FAT3 PLXNB3 EGFLAM BBLN CLCN7 SS18L1 BEND7 SH3TC1 EMC6 BTNL9 PDLIM2 SLC1A3 ERRFI1 CHDH HCFC1R1 CXCR4 CSGALNACT1 ABCA13 GASK1B SIRPB2 RELN CSRP2 FMNL1 SERPINE1 GJC1 ANGPTL4 MUC16 CCN4 NFKBIZ FZD1 CLIC4 MAPK11 CAPN1 TRAM2 EGLN3 CDH11 POMZP3 FMO3 MYCT1 TICRR LILRB2 IL17RB ACAN KIF5C PIWIL4 LCP1 MT3 CARMIL3 TSPAN7 TES MARVELD3 ATP1B2 CCDC88C FLOT2 GBP5 PTPN3 HHEX SELL WDR76 CTXN1 MAF ABHD14A TMEM91 NRXN3 TMTC2 GLB1 HHAT ACTA2 CBX6 CCL20 ARRDC3 PGF SERPINI1 C12orf75 SPCS1 DLL4 RNF152 NBL1 CDR2 PLOD2 BPGM BCKDHB MEIS1 ADAMTS12 DUSP1 LMTK1 EFCAB12 PCSK6 HLX SELPLG CD3G MRPS2 MLKL APOA1 CTSW ETS2 ESAM PEPD TLR8 PDE1A THSD1 TTC9 GLDC ARHGEF5 RUNX3 ITGB3 ASAP1 BRI3 FGF2 STARD9 GPD1L VWA7 CACNA1C ITIH4 DPP4 ABHD14B OAS2 RFTN2 CARD16 PDP1 SLC6A3 IL17RD OBSCN SLC6A20 LILRB1 VSIG1 SPOCK2 KLB SFMBT2 ZNF521 PFKFB3 PTGER4 ITGA5 DDX3Y GOT2 PROX1 NETO2 RAB36 MS4A6A PTPRC IRAG2 DAPP1 COL1A2 FGD2 SPP1 SHMT1 SCN4B LUM UBASH3A LTBP1 BMP4 IL21R GLIS2 PRDM1 CCDC3 LZTS3 KSR1 OLIG1 HABP4 CLEC18C CDCA7 LBH TF SAMD15 SNAI2 GSDMB CCNJL TUSC2 RAB34 TMEM273 CXCL10 TSPAN2 B9D1 RASGRP2 PTPRB FTCD PKD1L1 PCOLCE2 ZEB2 HILPDA MINAR1 CDCA2 GIMAP7 ATP5MC1 TMCC1 CETN2 IRAK3 CIAPIN1 GRIN2A BTD CDS1 DALRD3 NDN NDUFB2 ITGA1 PDE1C ASPM SCLT1 FHOD1 LNP1 GNAL C1orf56 TRIB2 HLA-G ACAD11 IFT56 APCDD1L CTSF CASTOR2 PLXNB1 LIMD2 PTPN22 TEX264 CSPG4 TLR4 NFAM1 RASGRP4 SLC38A5 DLD ARRDC2 DNAH11 ITGAL HGF MAP4K1 LYSET HPD IFI16 ZNF841 SOCS2 COL7A1 PRIMA1 SEMA5A HPS3 KIF21B VASH1 THY1 TLR7 PLCB2 PCDHB7 CBFA2T3 FIBIN SMIM10 ITGBL1 TOB1 RESF1 ABR LRRC41 AMOT TCF4 PDE2A KNL1 YEATS2 SPARCL1 GRAMD4 HNF1B GPT RFTN1 CNN1 INPP5D GLRX5 CLDN5 ZC3H12D CYP4A11 COQ9 CDC42SE1 FLRT3 DOCK6 ERBB2 ABCB1 SMAD9 PLCXD1 CYP8B1 S1PR1 ZNF614 AOC1 HOXD10 CD48 APOL1 DUSP6 ZNF853 PAMR1 APLN NOD2 SIPA1L2 SMPD3 TMEM106B RASAL3 CNP UQCRC1 KCNMA1 ZBTB16 GPC4 CCR5 PTHLH NEDD4 SOX11 IL7R TMEM98 OLFML2A FIS1 POGLUT3 ADGRF5 FILIP1 DBNDD1 SMAP2 TRIB3 NHSL2 ZBTB4 PTGER3 MICU1 ADD2 BHMT PRKCE SPON2 ROGDI MRPL10 SYPL1 ADORA2A TIGIT RHOJ SEPTIN4 ATP5MF PLXNC1 ABI3 GMFG DOCK2 GOLGA8N ADCY4 TMEM39A CFAP54 COX10 HEYL OR2AT4 CDON PPP1R14A MAP9 CHST15 LHX6 ADAMTSL2 RNASET2 CNRIP1 CYP1B1 CITED4 NOTCH3 BGN C5orf46 LCK MAP3K7CL CD72 EBF3 IRF8 TPD52L1 TUFM ANKRD36C NFAT5 NEURL1B GALNT11 NXPH4 P2RY8 SCNN1A NKD2 COA3 PDGFB CARMIL2 KRT7 FSBP FYN HACD4 HSPA1B COL21A1 TMEM44 DCTPP1 EPS8L1 C1QA IL3RA ZNF277 DEGS1 LRTOMT COL8A1 ADAMTS14 DGKZ SPTLC3 PLA2G12A LGI4 SCEL SNPH CXCL9 TINAGL1 LIAT1 SRPX2 SORCS3 PPP1R3B TRAPPC1 ZNF366 RHBDF1 TGFB3 CALHM2 APOLD1 NLRP3 NRN1 AOAH RPS6KA1 RPS4Y1 ADAM19 NAGLU SLC5A10 TMPRSS3 CIITA GDPD5 DIPK2B ANKH GPR15LG OLFML1 CLEC18A CD84 ADH1B FXYD1 LOX SMPDL3B SLC39A14 PYHIN1 FAT1 KCNMB1 MYO1G PRKAR2B PHB1 ETS1 CPNE5 PIGQ FAM78A HLA-DPA1 MAP3K8 RASGRF2 UNC13D IER5 TAGAP MFGE8 EPAS1 TAGLN GALNT17 COL5A1 GIMAP6 RAB11FIP1 DDIT4 PRKCH SLF1 WDFY4 CES4A CAPN12 GIMAP1 TNS2 REN IGFBP3 PLVAP OSBPL10 CD93 CDK3 SEMA3A CALCR CAPZA2 ACAT1 SECTM1 NDUFAB1 UCP2 TMEM145 FAM13C A2M SLAMF7 SLC2A5 PGAP4 PTGS1 TNFRSF12A STXBP5 C7 REG1A SCN9A NNT MFHAS1 ABHD11 TMEM60 LRRC75B CDH6 MYLK ADAMTS4 ARHGEF6 ZNF771 PLXND1 STEAP4 CSRP1 PTPN7 NOTCH1 CASS4 DNAAF19 FLII

Column: 41598_2023_37764_MOESM11_ESM.xlsx-Fig5_filtered_results-ENSEMBL
Caption: we furthermore made use of the actionable gene-variant and associated drug databases of CiViC (0**1**)  Supplementary Information 11
Genes (1520): ARHGEF1 MDH2 RBP5 CYP8B1 KRABD3 SDSL MMRN1 ZNF629 CARD14 PROM2 HVCN1 CAPZA2 CCR2 CBFA2T3 TMEM204 AFAP1L2 IFT22 GABRD GPHN COL15A1 HLA-G TNFSF13B SPACA9 GNAL SCN9A SUSD2 PPT2 KLB HCFC1R1 COX10 ARHGAP30 CREB5 MXD1 NDNF F2R CREB3L3 SLC4A5 GPRC5C FCRL5 CACNA2D4 FMO3 TTYH2 PLCXD1 ARHGAP15 DUSP1 GDPD5 DALRD3 ATP6V1F OSMR FAM13A LUM ITGA11 SLC2A13 ARL2 CSRP2 FLT4 TMTC2 GALNT15 ZNF831 SCLT1 MRPS18B SCNN1A CDC42EP4 AREL1 SLC6A20 LRP1 TSPAN7 MEFV GRIN2A MYH10 CIAPIN1 UBAP1L PRICKLE1 ASPRV1 TMEM45A PIK3CG COL5A1 SLC9A9 MLKL PLXNB1 AGFG2 SERPINI1 PAMR1 FAM229B WDR76 CAMK4 STARD5 PARVG P3H2 FCGR2A CCDC198 CDC25B YEATS2 RAP1GAP2 TTC9 STK17B TP53I11 ZBTB16 SLC2A1 SMC4 COQ9 HHAT PLEKHO1 DNAL1 TIPE1 FMC1 TEK PPP1R3B DBNDD1 SAP30 PLCD3 IRF1 PRR5 CTSC CTSA IGF2BP3 CARMIL1 CLEC2B TCIRG1 NKG7 LIMS2 LHX6 PAX8 GRIA4 DIPK2A MFHAS1 RAB27A ATP2A3 CYSLTR2 LMTK3 CCDC69 NEK8 SLC38A5 F2 SPRY3 ZAP70 KHDC4 SCUBE3 B3GNT5 CASK RALGPS1 TMEM39A ROR2 B3GNT4 SCIN DOCK9 CDS1 DIRAS2 TMEM60 ABCC4 OLFML1 HGF CYRIA AIF1L ZNF841 NUAK1 ANGPT1 CD3G PKD2 COL5A2 PTPRM APOA1 AMOT SLC5A10 MRM3 PLEKHG1 HEG1 FIS1 GNLY WDFY4 RNASET2 FGF2 TBX2 RASGEF1B FILIP1 ZNF101 GALNT2 AMZ1 TBC1D10C MTHFD2 SLC2A5 PNPLA4 C1orf56 HHEX PLEKHH2 SUCLG1 PRDM1 CSGALNACT1 ITGA9 HADH MNMIP1 SPON2 SSH2 PCDH1 CRYAB MRPS33 STC2 RTN1 G6PC3 ATP5MC1 CGNL1 FLII MUC4 ADAMTS1 GPR4 TNIK LCK AVIL CITED4 BIN1 PDF APOBEC3D MYEOV CFAP54 P2RY1 TMEM273 TLR4 CTDSPL GOT2 SLF1 CD27 TMEM139 SOCS2 LOXL2 PRR29 PLPP2 NFKBIZ PLXDC1 SLC39A14 HSPA1B ITGA1 ITGA10 BCL11B TAP2 TCAF2 GAB3 SIRPB2 RFTN2 SBK1 ATP5MF TMEM256 TMTC1 COA3 PI15 CXADR UNC13D RUNX3 COPG2 PIK3R5 SCO1 ABCA10 TGFB3 ITPR1 GSTP1 SH3PXD2A NIPSNAP2 KRT7 MYO1F MIEF2 NRP2 TMEM98 COX18 METTL9 OXCT1 ARHGDIB CHRNB2 PSMB6 MOK IFI44 ALDOC GPR155 ARHGAP25 FYN SYNPO ABR FAT1 CACNA1E CHL1 ATRNL1 IL1RAP NCKAP1L BHMT HSPG2 TGFB1 RGS16 COL23A1 PKDCC S1PR1 CD33 PRKG1 GPR176 ZNF521 CFAP119 CD302 NHSL2 RHBDF1 KSR1 ADH1B HUNK LZTS3 MX2 ZNRF3 NALCN CDH6 CCND1 TK2 DMAC1 NFAM1 LAIR1 FLI1 TRAF3IP3 RASGRF2 HSPA12B JHY DOK5 DDR2 AKAP19 BTD GOLGA8O SOX5 METRN BPGM CYB5R2 APOL1 CRLS1 GRK5 CD93 SORCS3 CD53 GNAI1 SEMA4C ITGAL STXBP5 KITLG NF2 CYB5D2 SLIT3 BRI3 PLXNB3 IKZF1 GPC4 PDIA5 EPB41L1 MCU POMZP3 BIN2 CADM4 APLN ZC3H12D ARSD MAF CLDN3 SYPL1 ENPP3 EDNRA SCARF1 TKT SPOCK2 SPRY1 TIMP3 HAPLN3 CLMB SYNE3 VSIG1 TAGLN PDE4C SMTN MNDA FGL2 ECI1 UGT1A1 SH3YL1 HOXD3 IL17RD PALD1 DGKZ LAT2 RPS6KA1 SLC39A8 SHROOM3 DYSF LTBP1 ABHD14B TMOD2 ADAMTS14 NRROS CCNJL GOLGA8R UCP2 CAV1 CNTN6 KIF1C SH3TC1 CHDH NDRG1 SLC1A3 TMEM8B ZFY PLB1 MTCP1 SEMA3A CD5 PLAT POGLUT3 GALNT16 FOXC2 KIF26A ZNF853 CD300A LIAT1 HOXD4 PTPRC F13A1 RASL12 IL15RA DAAM2 ITPKA RPS4Y1 AEBP1 GOLGA8N CD36 CHCHD3 VAT1 TMEM255B ACTA2 CD3E B9D1 MYO7A ZNF331 TMEM252 LCP1 CNP ANKRD36C LCMT1 APCDD1L RMDN2 LYPLA2 UNC5B MTCL1 ANKRD36 LMTK2 ROGDI VWF C1orf162 LRRC75B CD4 SEC24D A2M PLPP5 SEMA6B ARID5A ARHGAP9 DGKD CDHR2 TNFSF13 ACO1 VNN2 LDB2 DEF6 ABHD14A IL3RA RASSF2 GIMAP7 UQCC5 ZNF90 ADAMTSL2 NOL3 TOB1 MORN4 BCKDHB CD37 AIFM1 SOX11 FAM78B RHBDD2 PCDH12 COL1A2 CCL20 TEX264 NNT TESC PCOLCE2 PTPRB MARVELD3 CARD11 SNX20 MAP7D2 RYR2 FMNL3 SNAI2 ELAPOR2 TICRR NOTCH1 RAB36 IL21R GAD1 FRMD4A NTM MAP9 PNPO EDN1 CLDN4 ARHGAP45 HIVEP3 CBX6 ARRDC3 POU2F2 USHBP1 SLC25A5 MN1 GABRE PLS1 ITGA3 NR2F1 ITK MYCT1 DPP4 PREX1 LDLRAD4 ACY1 PKP1 PDE1A LGALS9 GLB1 NDUFS8 FZD1 GIMAP6 DAPK2 MGST3 HCLS1 PHB1 NLRP3 TLR1 HAGHL CDC42BPG NRXN3 MTBP STX11 MIPEP JAK2 OLFML3 ADAM19 ADAMTS12 STAC2 SIPA1L2 ADAP2 SELENOM AGAP2 OLFML2B GJC1 PDGFB C1QC MGP GSTK1 SLC8A1 MS4A14 APOBEC3G ADCY4 SLFN12L RESF1 RAMP2 EBF4 TMEM106B SCRN1 CARD8 IRAG1 OAS2 QSOX1 GRB7 SLC5A12 NDUFAB1 ZNF600 SQLE CLEC18B CC2D2A ANXA11 RYR3 CARMIL2 PPP1R3C TAOK3 EBF1 KNL1 FTCD CTSW SELL TMEM245 PARM1 MFGE8 GALNT17 HECW2 CA9 TRPV2 MS4A6A PIPOX ANTXR2 ZNF287 PSTPIP1 UQCRC2 CNN1 ST14 RASAL3 UQCRFS1 CLCN7 PXN CLEC18A NOD2 NXPH4 ROBO4 CXCR4 RAB11FIP1 KIAA0040 LNP1 STEAP3 CAPN1 IGFBP3 CIITA FOXP4 DOCK10 TNK2 CUX1 SESTD1 RAB34 CASS4 TRPM2 MCHR1 ATP8A1 ANGPT2 ZNF467 POU2AF1 KMO IFT56 KCNJ15 CXCL10 CBR1 MYO6 ADM FOXC1 BEND7 OCIAD2 DLEC1 OSBPL10 AHCY MINAR1 COL11A2 HIGD1A MEIS2 PTHLH DLGAP1 PRDX1 ZNF66 TIE1 CSF1R SLC44A4 TES PNCK PTGR2 SMPDL3B SP140L SPINK13 CSDC2 PCDHB7 CDR2 PDE1C INTS6L INHBE TIGIT ATP6V0C LXN ZFHX2 PDHA1 FSBP APOB HS3ST1 PTPRD VAV1 CD6 VASH1 TBC1D8B MRPL10 KCNN3 TRAM2 CD2 GLRX5 COLGALT1 GLOD4 SIGLEC10 EIF1AY COL7A1 IGFBP6 TACSTD2 DOCK2 LIMD2 MYLK ORAI3 ABCA13 ZNF366 ZNF771 CD84 IRF8 CACNA1C MEF2C PIWIL4 MAP3K8 SIGLEC14 HRH2 GRAMD4 OLFML2A GJB2 PSAT1 ACKR3 PRKCH SP140 EGFR CD96 CTSF CLDN7 TNFAIP3 CYP7B1 HABP4 ANO1 SLFN11 PRIMA1 CACNA1H PLXNA2 CFAP157 PGAP4 CETN2 NOS3 INHBB NHS KIF5C GALNT12 GLIS2 ACOT2 DACT3 PLA2G12A SOX4 PLLP ICAM1 EFCAB13 TALDO1 FRZB DCAF7 DNAH11 TMC8 ATP1B2 SOX18 EPSTI1 PGBD1 DCHS1 VPS25 SPP1 RGCC IL1R2 DDIT4 NDUFB2 CCDC51 UQCRC1 PLSCR4 HS3ST3A1 MSRB1 NID1 PTPN22 RUBCNL SEPTIN1 TAGAP C1QTNF6 TSPYL2 UPK1B UBB LRRC8C PHYHIPL LMOD1 SEMA5B PEAR1 ESAM MYO1G DCDC2 H1-0 JCAD TMCC1 ADAMDEC1 RNF167 CES4A CLIC2 ANGPTL4 BCL6B TSPAN2 RCN3 MYH11 PDLIM2 OR2A4 SATB2 ADGRL1 STING1 FHOD1 VEGFA DUSP6 ITM2B SLC1A4 GEN1 ADCY7 TMEM129 FAT3 AKNA HS3ST3B1 CPNE5 CDK3 SS18L1 PITPNA RADX HACD4 HPS3 B4GALT5 JAK3 PPP1R16B CLIC4 CORO1A NR3C1 FLRT3 SLC2A3 ITGA8 USP9Y ZNF814 CYP1B1 CTHRC1 STON1 ARAP3 GNG2 GDA FGD2 LRATD2 TNFRSF11A P2RY8 SCNN1G PDP2 DEGS1 CCDC7 DIPK2B ZNF395 EPO VSIR ZHX3 PTPN3 GFOD1 EFNB3 ACSS2 ACOT1 PDE2A IL10RA HEY1 GNA14 SEMA7A LCN2 EFCAB12 ADGRF5 ARHGEF6 PIGR LRRC32 SDHAF3 FOLH1 LURAP1L CSF3R GATB PPIF CXCL9 SEPTIN6 RINL TMEM91 NDN NCAM1 TINAGL1 CD48 PLN SPCS1 LAMC3 GLIPR1 CLEC14A STK39 EGFL7 PUDP CSGALNACT2 TTC21B ADGRA2 AFAP1L1 HLA-DPA1 ZNF614 DCBLD1 SRPX2 FAM43A CDCA7 MAP4K1 IRF4 ENKD1 GPD1L FN1 LYRM9 TPRG1 OTULINL ETS2 ASTN2 LINGO1 NOTCH3 IFI16 INMT TMPRSS3 KCNK3 PARS2 CSRP1 CSMD2 NEDD4 APEH SOX7 CCSAP PPFIA4 GDE1 ZNF418 CYREN CSF2RB CP CDKN2B LCP2 CCN4 FYB1 THY1 PRELID2 ADAMTS6 IFITM1 COL4A1 NAPRT ITGBL1 GCAT S1PR3 ITGB8 AKAP8 TBC1D2B THSD1 APLNR ACAN TGFBI PLCB2 PLOD2 DPYSL3 JUNB ICA1 ZEB2 TAMALIN ENG LMTK1 ATP6V0E2 LRRC51 TFRC DNAAF1 CAPN12 AP1S1 NFASC COL4A2 IL12RB1 CLDN11 BMP4 C11orf96 OLIG1 EPHA3 PERP PELI1 ACSL5 SLCO2B1 ERRFI1 GASK1B FAM171A1 PPARG PDK4 PARP15 SIK1 ARHGEF35 BMERB1 FABP7 LTBP2 PDE4B NPTX2 DDR1 LOX PLEKHB1 SH2B3 SLC2A14 COL13A1 EMC6 IL6 JCHAIN TMEM145 TICAM2 CCM2L PDZD2 PRDX2 EVI2A SPATS2L ADAM28 PAG1 PDGFRB EPS8L1 COL8A1 OSCP1 MICU1 ARHGAP4 PTPN7 BASP1 SMAD9 EVI2B OGDHL ZNF532 C1QA KDR CLUH LRIG3 LOXL3 MGAM2 TPMT RHOJ ARID3A ELMO1 CDCA2 STAB1 TNFRSF12A LILRB2 HHIPL1 LBH KCNMA1 RASGRP3 HEYL HYDIN MAP3K1 NUCB2 SEMA5A IGLON5 HIBADH FAP GRAMD1B COL6A3 CCN3 TPM4 SCARB1 SURF1 SPTBN5 PRKAR2B GPR15LG ANKH MOSPD3 MSI2 DLD TRIB3 ITGA5 C7 GPT BGN DISC1 SLC22A23 SLC26A9 DOCK6 CCDC102B FUT8 FIBIN PRR36 CLBA1 SCEL DEPP1 TIMM22 AOC3 LGI4 CYTIP ARHGEF17 CCDC88B C3orf70 PLEKHA4 KCTD15 C12orf75 ABCB1 KIF9 MARVELD2 CLEC2D SERPINA3 ASPM PNMA8A OBSCN PGD CDON KLF7 TLR8 CALHM2 CARMIL3 UAP1 TMEM44 RCSD1 ZNF277 KLRK1 CYP4A11 ACAD11 ESPL1 ZBTB4 GULP1 BTNL9 SLC25A39 EPAS1 PPP1R14A DYNC2LI1 HDAC11 HIF1A FCGR3B AOAH APOLD1 NKD2 MCAM MS4A7 COL5A3 FCGR3A ANXA1 PLXND1 GRAP ANXA3 SPARC GADD45B LY75 DLL4 AKR1C1 ATF3 PHKA2 COL21A1 SCARA3 CDH11 GSTZ1 DNAAF19 UNC5C OVCA2 POR PYHIN1 GIMAP8 TNFRSF1B SMIM10 PRSS23 VWA7 COQ7 PGF ETS1 PWWP2A PMEPA1 PCSK6 SHC1 KCNQ1 SMAP2 GSKIP NR5A2 TM7SF3 TGFB1I1 PLEKHG4B RNF152 MAPK11 HAPLN1 HLA-F AOC1 FRMD6 CDK18 KIF21B RTL6 ERBB2 PFKFB3 AP4B1 PRF1 INPP5D CHST1 LMO2 SCNN1B ATP5F1A CLDN5 GBP4 ASAP1 PTRH1 BBLN GLDC TIAM1 RELN SULT1C4 SLC43A3 ALG1 ERG CHST15 REN PREX2 FKBP5 HPD APOL3 RDH10 FCN3 DUSP4 TLR7 MUC16 APP WAS EGLN3 TRIM24 RGS1 NLRC5 ADSS1 LAMB1 NRN1 ITIH4 SASH3 TBXAS1 CHST2 CNRIP1 ANKAR PDP1 DOCK5 MCTP2 DAPP1 CCDC88C P4HA3 MMP16 CALCR KCNA3 FAM78A TRAP1 ZNF250 LRRC41 LYSET TPD52L1 SERPINE1 INHBA PAPLN MERTK PCDH17 ANO2 JDP2 SLC6A3 LPAR6 STC1 CD72 C6orf136 SLAMF7 SCN3A FLT1 PTN TSPAN9 CLEC18C NEU1 VSTM2A SHROOM1 PCDH18 BST2 NOVA2 IRAG2 PRKAG2 IL16 MCC TUBA3D KCTD1 CDH13 ICAM3 CDH5 GMFG DNHD1 HEPH RAPGEF4 MITF C5orf46 MAP3K7CL GIMAP1 SCN4B PDE8B NCF4 ACTN1 EMB SLC16A1 TOX2 JMJD7 ACSM3 RASGRP4 NOTCH4 RASD2 XAF1 IFT140 GOLGA8Q GREM1 TNS2 TRAPPC1 NRARP IER5 C1QB GJA4 APBB2 HPCAL1 PRSS53 JAM3 ARRDC2 ODC1 SYCP2 ADGRL4 UTY STK10 PIGQ TJP2 RANGRF AKR7A3 ROS1 MON2 CALHM5 REG1A GSS LRRK1 SAMD15 ENTPD2 GBP1 SH2D2A JAML DLL1 AMACR SFMBT2 TMC4 ADORA2A UBD FXYD1 TF CDH23 HPSE PAQR7 MEIS1 CES3 EGFLAM EPHA6 PTGER3 CAPN13 B4GALNT1 GALNT11 ABHD11 OR2AT4 FGD3 CD99 GIMAP5 NRGN ABI3 MAPKAPK3 CYP2J2 RFTN1 RGS5 PRKCE HOPX TSC22D3 GPSM3 TLR2 FHL3 HBEGF FAHD1 MT1X CCDC3 ATP5PF IGFBP5 TXN TUSC2 SLC35F5 LACTB2 CTXN1 LYL1 ID4 LRRC61 DNALI1 AK7 CSPG4 YWHAE DDX3Y LPCAT1 GALNT9 SEPTIN4 COXFA4 ROBO1 GSDMB PAPPA KCNAB1 LZTS1 IL20RB PODXL NEURL1B EXOC3L1 STARD9 JUP USP43 PROCR SPTLC3 ITGB3 CCDC152 VWCE LILRB1 C1QBP TSPAN1 TMEM51 NETO2 SELPLG KLHL6 ITGA4 IKZF3 MAL ATP9A DCTPP1 HSD17B12 TMEM102 MAP10 EYA1 JAG2 SPARCL1 PKD1L1 HILPDA NRIP2 EVC TNS1 CARD16 UBASH3A TRIB2 LRRN4 PROX1 IL7R C2 SHMT1 VGLL3 AQP3 TUFM PCED1B MRPS2 SH2D3C SECTM1 LEF1 GRIK3 HOXD10 IRAK3 ADAMTS4 ARHGEF15 RASGRP2 GBP5 MT3 FAM13C PCCB STEAP4 EBF3 HSPA6 IL2RB SEMA3F PGAP6 INSR BBS12 PEMT WDFY2 CALCRL TCF4 CDYL2 IL2RG BICC1 CDC42SE1 KDM5D HLX PTGS1 S100A6 F3 SERPINB9 EMCN CYTH4 KCNMB1 MET APCDD1 NAPEPLD CCR5 CCDC141 ESM1 ST6GALNAC2 PFKFB4 MARCHF9 CD34 ADD2 UACA NFAT5 GIMAP4 MMRN2 LHFPL6 ACAT1 JMJD8 RUNX2 POSTN PDE10A IL17RB STAMBPL1 ARHGEF5 MED11 CYYR1 SAMSN1 RHOF BIRC3 SNPH PTGER4 CD8A PIEZO1 PLVAP RAMP3 PEPD NAGLU PLXNC1 FLOT2 TM7SF2 MBOAT1 MFNG TTC13 PDK1 EBF2 LRRK2 SMPD3 FERMT3 COXFA4L2 FMNL1 TLR6 TEX15 MYO5B CD38 EMP2 SLA C1QL1 TAF6
